Paper: PMC8120211
Gene lists read by software from the paper's tables and supplementary files (Rummagene). Names were converted to human gene symbols, whatever the organism studied; row order is not kept.

Column: thnov11p6461s2.xlsx-cluster_A-gene
Caption: Supplementary File 1  Click here for additional data file
Genes (193): EVL, UTRN, HSD17B12, ICAM2, BST2, PLCB1, EMP3, AIF1L, THSD7A, HLA-C, SYNE2, PLLP, IFIT3, MCTP1, ATP1A1, PTPRG, PLPP1, KCNN3, MIDN, DEPP1, DUSP1, XAF1, PDGFB, ORAI1, TSPAN2, OCIAD2, PIK3C2B, SRGN, GLUL, CLDN5, VEGFC, WSB1, SELENOM, POMP, ACE, NEBL, RGS3, TMEM178A, PCDH1, MECOM, MRPL33, CD81, ENPP2, SOX17, PALMD, NES, RNF144B, TSC22D1, MMP2, RHOB, CAPZA2, MYL9, SORBS2, CFAP36, MAST4, SEC11C, LIMA1, CCDC3, RAMP2, CLIC4, SEMA3G, JCAD, ESAM, PIK3R3, CAV1, CRYBG3, PDCD4, GPIHBP1, HBEGF, FLT1, NHERF2, TPM1, EIF4G2, UACA, ACTN4, FILIP1, SGK1, EFNB2, LAP3, LTBP4, SULF1, CLEC14A, KCTD12, PKIG, NOTCH4, STMN1, BTNL9, JAG1, AOPEP, FBLN2, S100A4, LPCAT2, DST, AMD1, SOS1, NR4A1, IFI44L, FAM107A, ATP2A3, IFI27, TACC1, C19orf33, IFI27L2, CCDC85B, HES4, ERC1, GJA4, CRIP2, LEPR, KLF2, HEG1, DLL4, RPS6KA5, ABCB1, SYNJ2, SAT1, CAVIN3, TLE5, FAM89A, ADAMTS1, PODXL, CYYR1, PTPRB, ASS1, ITSN2, BTG2, SOX18, HERPUD1, RHOC, PCMTD1, COBLL1, EPAS1, LSR, RUNDC3B, ID1, CDC42BPA, ISG15, SLFN5, CDH5, IER2, SPRY1, NPTN, FRYL, PLS3, PTMA, JAG2, SPECC1, COX17, PPA1, RNASE1, MSX1, RDX, HSPA2, TSPAN13, ADGRF5, C8orf33, MAP4, SLC12A2, JUND, AAK1, AFAP1L2, PTP4A3, ADAMTS6, FN1, STOM, CCN1, ITPRID2, SYNPO, HEY1, A2M, IFI6, CTTNBP2NL, GFOD1, ATP5PF, IGFBP3, TCIM, RRAS, PCSK5, SERPINB6, SRP14, MX1, TAGLN2, ADAM15, TIMP3, ID3, AFDN, ARL15, GATA2, EGR1, NUDT14, ITPR2, IL32, ATP13A3

Column: thnov11p6461s2.xlsx-cluster_C1-gene
Caption: Supplementary File 1  Click here for additional data file
Genes (88): A2M, CLEC14A, MCF2L, BTNL9, RGCC, HOXD9, ANGPT2, FAM13C, INHBB, EGLN1, HSPA1B, ADGRF5, ENG, FLT1, CYTL1, ID3, PLK2, ITM2A, NHERF2, TCF4, TMEM204, ITGA6, LEPR, PLCB1, COL4A1, SLFN5, RFLNB, IVNS1ABP, GPIHBP1, SGK1, EDNRB, NOTCH4, GSN, SPARC, SORBS2, KLHL5, MGLL, MSX1, C1orf54, TSPAN13, CYYR1, CCDC85B, CD34, NRP1, MEF2C, NR4A1, PALMD, VWA1, LPCAT2, ACE, COL15A1, LPAR6, ADGRL4, ESAM, AQP1, ITIH5, HLA-DPB1, CCN2, PLVAP, TCIM, RCAN2, CD93, RUNDC3B, FAM107A, SPRY1, LNX1, IFI27, IL32, COL4A2, TSC22D1, PRMT1, ETS2, BTG1, RDX, ADRB2, SCARB1, RBP7, HLA-DRB1, KDR, PIK3R3, UACA, SEC14L1, BST2, MYLK, SPARCL1, ENPP2, RESF1, ASS1

Column: thnov11p6461s2.xlsx-cluster_C2-gene
Caption: Supplementary File 1  Click here for additional data file
Genes (56): CD74, GBP4, MYLK, SPARC, MRTFB, BCAM, MEOX1, RAMP3, COL15A1, HLA-DRA, SPARCL1, CCL23, PIM3, IL33, AQP1, RNASE1, IL3RA, SCARB1, GSN, ZNF385D, CPVL, ENG, IFI27, HLA-DQA1, IGFBP2, SH3BP5, VWA1, TSPAN7, JAM2, LIFR, CTSC, APLNR, HLA-DPB1, NOSTRIN, HLA-DRB5, CCL14, ACTG1, HLA-DPA1, DUSP23, ACKR1, ITM2A, HLA-DMA, ADGRL4, NRP1, OLFM1, NPDC1, PRCP, FAM110D, TESC, HLA-DQB1, ADM5, LY6E, HLA-DRB1, NRN1, PLVAP, CD34

Column: thnov11p6461s2.xlsx-cluster_P-gene
Caption: Supplementary File 1  Click here for additional data file
Genes (114): BHLHE40, HLA-DPB1, CCL14, ETS2, PHLDA1, ZFP36, IER2, KLF4, SAT1, HLA-DRB1, INTS6, ZNF385D, BCL3, HLA-DPA1, CSRNP1, BRD2, JUND, HSP90AA1, KLF10, ATF3, DNAJA1, H3-3B, LIFR, ZFP36L1, HSPA1B, ZFAND5, CCN2, SLC25A25, IER5L, BTG2, SELP, EGR1, HSPH1, HES1, CTSC, ADAMTS1, DNAJB1, CDC42EP3, INSIG1, NCOA7, DUSP5, CEBPD, COL15A1, SOD2, SNAI1, SOCS3, HSPD1, MAFF, SPRY1, IRF1, IER3, PPP1R15A, UGCG, FAM110D, BAG3, HLA-DRA, HLA-DMA, IFRD1, VMP1, TNFAIP3, ID3, HSPA1A, TRA2B, MAP3K8, SOX17, LDLR, TIPARP, NFKBIA, HLA-DQB1, NFKBIZ, SERPINH1, UPP1, MT2A, HLA-DQA1, BIRC3, NFIL3, SLC2A3, NAMPT, CCNL1, ACKR1, RGS16, GADD45A, CD74, IL33, FOSB, SERTAD1, DNAJB4, NR4A1, DDX3X, JUNB, ADM5, CCL2, GADD45B, TMEM70, PDK4, ITM2A, YPEL2, MIDN, ICAM1, C2CD4B, FOS, CSRP2, KLF2, JUN, MT1X, RND1, RHOU, DUSP1, CDKN1A, RALGDS, IER5, SELE, TRIB1, MYC

Column: thnov11p6461s2.xlsx-cluster_V-gene
Caption: Supplementary File 1  Click here for additional data file
Genes (67): WWP1, HAPLN3, NUAK1, NET1, LHX6, ITPR2, VWF, PERP, FILIP1L, NNMT, FLNA, POSTN, IL6ST, GAS6, METRNL, SESN3, BMX, DIXDC1, CCL2, CLDN11, CYP1B1, IER3, RNASE1, ID2, SKIL, MGP, LDHA, BMPR2, ELN, ENTPD1, AKR1C2, EPB41L3, TGFBR3, SULF1, MMP28, EDN1, CPXM2, RAMP3, DAAM1, HEG1, PLAT, FGF2, PBX1, ACKR1, CCDC3, FOXC1, ADGRA2, MYOF, LIFR, GADD45B, PTPRB, CLU, SCARA3, FBN1, LYST, SELP, AKR1C1, ICAM1, IL1R1, TSC22D3, HSPG2, TMSB4X, ADIRF, CRIM1, FBLN2, ACKR3, EBF3

Column: thnov11p6461s2.xlsx-cluster_L1-gene
Caption: Supplementary File 1  Click here for additional data file
Genes (253): ARHGAP29, TMEM50A, ECSCR, KCNN3, PRSS23, UGP2, CLDN5, GNG11, FTH1, KLHL4, CBX5, NR3C1, NDUFS7, STC1, ATP5MK, ANXA5, CCL21, TLN1, CD63, LAMA4, TMX4, FN1, FHL1, PLAC9, MZT2A, NDUFC1, PLPP1, ANGPTL2, C1orf21, IARS2, GPM6A, TM4SF1, CALU, CD59, RAB31, COLEC12, KLF6, PKHD1L1, GNAS, TFF3, HES4, MMRN1, GYPC, NRP2, VPS35L, SORBS3, S100A10, LAYN, ARL4A, ANXA2, IGFBP7, CAMKK2, ADD3, DEGS1, ADAM10, SELENOP, MDFIC, PGM5, RAB11FIP1, ATP5F1E, TIMP1, GFUS, RASGRP3, KRT18, SGCE, GGT5, LYN, UTRN, CSTB, IGF1, SNX2, TNXB, KRT8, HMGN3, SLC38A2, CRIP1, SLC24A1, CHRDL1, LAPTM5, APOD, ARID5B, FTL, MYADM, DSP, FXYD6, PALM, CCND1, ABI3BP, BCL7C, NDUFB2, COL6A1, TTN, CD9, CD99, GUCY1A1, CTSZ, APP, IL6ST, CDH13, EDNRB, ELK3, COL4A1, CTSD, CTSL, NNMT, TUBA1A, CCDC80, OAZ1, SEMA6A, CD47, FRMD4B, PXDC1, OAF, FLT4, UBA2, TUBB6, NFIX, TIMP3, ROCK2, TM4SF18, PARD6G, HRCT1, CAVIN2, PLSCR4, LRPAP1, CYBA, GUSB, PPP1R2, PEPD, TLE1, C12orf57, TIMP2, ANGPT2, LIMS1, PDPN, FOXC2, FCGRT, PLCG2, MTUS1, COL6A2, PMEPA1, AKR1C1, CDC42EP5, TFPI, RASSF9, NXN, RWDD1, PTPRE, LHFPL6, ANTXR2, EMP1, MSRB3, SCN3B, UCP2, ATP2B1, CFH, PTPN14, SLC38A1, PRDX5, TSPAN5, CMTM3, PPFIBP1, EFNA5, STX7, NR2F2, FABP5, ARL6IP1, NARF, LTBP4, TC2N, ITIH5, SH3BGRL2, KBTBD11, KANK3, LGALS1, RPL36, RELN, PROX1, POLR2L, CYB5R3, NUDT4, COX7B, SARAF, MAN1A1, PDLIM4, SCNN1B, PIEZO2, PLXDC2, CALD1, MGP, SNTB2, RHOJ, LRATD1, FGL2, MAF, EPB41L2, AKR1C2, H1-10, MRC1, RAB11A, CHCHD10, SMS, CNKSR3, TPM4, HYCC1, TMEM205, PACSIN2, HYAL2, NUPR1, STMN1, REEP3, TPPP3, NR2F1, TBX1, SHC1, PDE1A, MARCKS, SPTBN1, ITGB1BP1, TIPE1, GNG12, SYNE1, SNCG, TGFB1, MPP7, FAM3C, HEBP1, HOMER3, FDPS, LYVE1, DDX10, FAM107B, MARCKSL1, FSCN1, CAST, STXBP6, ALDH2, NDUFA1, GABARAPL2, EPHX1, SYNM, LMO2, GMFG, JUP, DKK3, AKAP12, EFEMP1, ATP1B3, NTAN1, NDUFAF3, DST, ETS1, CAPN2

Column: thnov11p6461s2.xlsx-cluster_L2-gene
Caption: Supplementary File 1  Click here for additional data file
Genes (25): TSPAN5, FGL2, NUDT4, TTN, CD9, PTPRE, CFH, CHRDL1, COLEC12, GYPC, TFF3, CCL21, NTS, EFEMP1, DKK3, PPFIBP1, LYVE1, PLAC9, MMRN1, PROX1, TFPI, FAM107B, AKAP12, MAF, CCND1

Column: thnov11p6461s3.xlsx-Brain-gene
Caption: Supplementary File 2  Click here for additional data file
Genes (67): STMN1, PLAAT3, ABCG2, PODXL, ATP5ME, ICAM2, LDHB, SRGN, SLCO2B1, FN1, CRIP2, ALDOA, VWF, TGM2, CLDN5, MFSD2A, VAMP2, RAMP2, ESAM, ATP5PO, LGALS1, SLC7A5, RHOB, GPR85, CBR1, ACTN4, CYB5R3, HERPUD1, SLC2A1, CSRP1, SLC39A10, BEX3, PON2, CLDN11, CD320, TBCB, SPOCK2, TUBB4A, SRARP, RNASE1, APOLD1, COPE, SLC3A2, BSG, GSTP1, SERPINB6, CD82, RGCC, CA4, SPOCK3, MT1E, MT1X, NR4A1, CAVIN2, QKI, SCD5, GBP4, LY6E, ELOB, SYNGR2, BST2, C1orf54, ITM2A, IFI6, SLC38A5, GPCPD1, PLLP

Column: thnov11p6461s3.xlsx-Cervix-gene
Caption: Supplementary File 2  Click here for additional data file
Genes (73): HSPA9, CXCL3, MCL1, MTHFD2, TUBB4B, CD55, TIMP2, PTGS2, CSF3, SLC3A2, CXCL2, ILF2, ERRFI1, NDRG1, ATP13A3, EIF1AX, XBP1, CRYAB, CREM, WTAP, TNFAIP6, MAFF, FOSL1, PTGDS, FTH1, SRSF2, PRNP, KLF10, CD200, RYBP, GEM, ATF4, HMOX1, ODC1, CXCL8, LUM, GSPT1, MEDAG, DDX21, SPAG9, NUCLEOLIN, NFKB1, TAGLN, HNRNPH1, PCP4, PHLDA1, HNRNPAB, CLIC4, MAT2A, HLA-DRB5, THBS1, G3BP1, DCN, SLC38A2, FSTL1, CXCL1, GCLM, SOD2, TXNRD1, CCL2, RAB21, AMD1, SLPI, ELK3, SELE, PTP4A1, SERPINE1, SASH1, INSIG1, IFRD1, IER3, IL6, NUPR1

Column: thnov11p6461s3.xlsx-Dermis-gene
Caption: Supplementary File 2  Click here for additional data file
Genes (237): CD34, ATP5PO, RRBP1, CLU, REX1BD, TMOD3, H3-3A, ZC3H13, CSNK1A1, CLEC14A, AIDA, SRRM2, AHNAK, DEK, FAM241A, OSBPL1A, WASF2, SMIM26, RFC1, GIMAP4, DDX46, HDAC7, CAVIN2, S100A6, NDUFV2, CCDC85B, ABHD17A, ATP5MK, ATP5PF, CD320, LMNA, SYNE2, TBX1, PHF3, SLFN5, GCC2, GTF2I, AKAP9, FAM13C, EGFL7, CTSZ, SNCG, SELENOS, HOXD9, UBXN1, GOLGB1, EIF4A1, TYMP, GIMAP1, LY6E, MALL, NUCKS1, ALKBH7, HERC2, CD81, ACE, CST3, EIF3G, NKTR, DYNC2I1, CDH13, SELENOP, LFNG, PIM3, H4C3, CTSH, ATP5PD, UACA, MRTFB, ACKR1, PLXND1, METRNL, DAAM1, CAVIN3, TPM3, PALMD, SOX18, GIMAP7, EIF3L, CRYBG3, EBF3, RALBP1, IGFBP4, MEOX1, TRIM47, GSN, MOB2, ARHGAP29, DPYSL2, ATP5MG, ATP5MF, FIS1, LIMS1, BRI3, ATP5IF1, CHURC1, PLCG2, CHMP4A, ATRX, VWA1, CCL21, SEM1, TAMALIN, RABAC1, ATP5ME, CD99, TUT4, ZBTB20, MXRA7, MEF2C, CCN2, PSIP1, ITGB1, ATP5F1C, SMAD1, NHERF2, ATP5F1E, ELOB, FOXP1, IER2, VSIR, FAM110D, NPDC1, HOXB7, CENPX, KLF2, ATP5MJ, ID1, C1orf115, CAVIN1, POLR2F, TSPO, EDN1, DEPP1, MESD, BDP1, EEF1D, ADAM15, ATP5F1A, HSPA1A, VPS51, NRN1, TJP1, MZT2B, IER5L, TMEM273, PPP1R14B, CYB5R3, FAM89B, COL18A1, FOS, RTF2, TXNIP, NOP53, BOD1L1, PTMS, PRPF6, NBDY, BRD7, GNAI2, ATP5F1D, MYCBP2, DIPK1B, SYF2, TSHZ2, ADM5, SELENOF, TAPBP, TNXB, CAST, TSPAN4, ANKRD29, BCL7C, SCARB1, YPEL3, TRIR, NFAT5, RASA4, PLEC, ELOC, SP110, NSD3, NSA2, MTLN, ITGA6, TACR1, PTPRA, MGP, FAU, CCL14, PRRC2C, SRRM1, RAMP2, HMGB1, ATP5PB, CD151, ATP5MC2, ATP5F1B, CDC42EP5, EBF1, SELENOK, CRIP2, ATP5MC3, TNRC6B, SELENOM, CLDN5, SELENOW, SPTAN1, SNRNP70, SELENOH, ARGLU1, CFAP97, IGFBP2, BBLN, JUN, AVPR2, ATP5MC1, UPF3A, ADIRF, ARL6IP4, LMCD1, GUK1, FILIP1L, NUAK1, RAPGEF3, H1-10, LHFPL6, TNFSF10, HDGFL3, ITGB4, ACTG1, LGALS3, JCAD, CNTNAP3B, BCAM, RTRAF, JUND

Column: thnov11p6461s3.xlsx-GI_Tract-gene
Caption: Supplementary File 2  Click here for additional data file
Genes (14): FABP5, CTSC, CLU, HLA-DRB5, ATP5PF, JAM2, ATP5MG, SELENOW, HLA-DPA1, ADIRF, IFITM1, PLAT, IL33, ATP5MC2

Column: thnov11p6461s3.xlsx-Heart-gene
Caption: Supplementary File 2  Click here for additional data file
Genes (29): MYL2, FABP5, TXNIP, GPX3, SELENOM, MGLL, VWF, CD36, CXCL12, RGS16, MFGE8, COX5B, IER2, COX7A1, SELENOW, SERPING1, ZFAND2A, ATP5PF, IFITM1, CRIP2, BST2, FABP4, ELOB, NR4A1, DDIT4, CCN1, CCL2, PLAC9, ATP5ME

Column: thnov11p6461s3.xlsx-Liver-gene
Caption: Supplementary File 2  Click here for additional data file
Genes (61): GMFG, LYVE1, SELENOP, ATP5MC2, ATP5MJ, NDUFB1, AIF1, CTSL, GSTO1, ATP5ME, LYZ, RAMP3, NDUFA1, CTSD, TSPAN7, MRC1, LGMN, FCN2, CD14, DNAJB1, ATP5PF, CLEC4G, S100A4, MS4A6A, PRCP, RGS1, SELENOK, FCN3, CLEC1B, PLAC8, RBP1, TIMP1, FCGR2B, CRHBP, IL33, LPAR6, CCL5, IFITM1, RGS2, ATP5MG, CD69, TYROBP, DNASE1L3, ID2, FCGRT, CTSB, OIT3, CD36, GPX1, BST2, ELOB, FCER1G, ARPC3, PSAP, ARHGDIB, BCL2A1, CD52, CLEC4M, CCL23, HES1, OST4

Column: thnov11p6461s3.xlsx-SAT-gene
Caption: Supplementary File 2  Click here for additional data file
Genes (265): ATP5MF, TSPAN4, PRXL2A, MT1E, MAPK3, DCN, MGST1, ARL6IP4, ADH5, DHRS3, PLD3, CAT, ARL6IP1, NDUFV2, H3-3A, ATP5IF1, AREG, H1-10, TUBA1A, TPD52L1, N4BP2L2, GPX3, PGRMC2, CALCOCO2, DEPP1, STUB1, AKR1C3, CDC42EP4, PLAC9, NRN1, FABP5, FAM241A, MTUS1, FAM107A, LY6E, CD300LG, CRIP2, TSPAN6, CFD, GYPC, ADIRF, ATP5F1C, ATP5MC3, ABLIM3, LUM, ADH1B, ATP5F1B, MYL9, EID1, FMO2, CAVIN2, ZFYVE21, CXCL12, SELENOW, COL3A1, EIF4A1, TXNIP, GPC3, COL1A2, MT1X, GNB2, LGALS3BP, CYP4B1, SRI, PRDX6, COX5B, ATP5MK, TMEM88, SMTN, PRDX5, ATP5MG, EDN1, TSPAN13, PPIC, ATP5MC2, RTF2, NHERF2, ARHGAP29, INTS6, KLF4, ATP5PD, BTG2, SOX17, ADRB2, C11orf96, FIS1, COL6A1, GALNT15, CLEC14A, SRPX, HMGN2, IGFBP2, DUT, RBP7, ATP5ME, ATOH8, TPM1, VSIR, TMBIM4, TIMP4, TSC22D3, NDRG2, NBL1, PHLDA3, TCN2, RGCC, MT1M, FHL1, CAVIN1, CA4, SOD3, TRIR, NDUFA13, NOP53, GPR146, CEBPD, FADS3, PALMD, TSPAN15, HEBP2, UQCRC2, NQO1, CD36, ERRFI1, CCNDBP1, PLPP1, ATP5PB, ECH1, EEF1D, TMEM204, VWF, HSD17B11, MGLL, PML, IL32, RTRAF, FBLN2, RBM3, PPARG, GSN, PPP1R14A, IGFBP6, ATP5MJ, TMEM47, PDK4, RABAC1, NOTCH4, COL6A2, BST2, KANK3, TINAGL1, ELOC, FTH1, OSBPL1A, BCAP31, RAMP2, SELENOF, SEM1, FEZ2, TYMP, TNMD, CYB5R3, VAMP5, LGALS3, TACC1, PSMC1, IGFBP5, ECRG4, LPL, CCN1, SELENOT, DDIT4, MICOS10, SELENOK, EHD2, FUS, SMIM3, AP3S1, VKORC1, ANXA3, TMED2, CIRBP, CTSH, ATP5F1A, FABP4, ANXA6, CDC37, AP2M1, SCAND1, RNH1, DPT, CHURC1, BCAM, ATP5PO, SERPINF1, H1-0, SELENOS, CAPN2, RNF115, ROBO4, ELOB, ZBTB16, FCGRT, LGALS1, ANKRD29, VPS28, ZBTB20, ICAM2, SORBS3, EPHX1, APOD, SERPING1, BSG, RAB5C, RGS5, ITGB1, EIF3L, ATP5MC1, SNX3, CTNNBIP1, H2AJ, RAD23A, LRPAP1, SOCS2, SELENOM, IER2, CLDN5, IFNGR1, IGFBP3, C1R, GAS6, ENPP2, PDE2A, NUDT16, FOXO3, BTNL9, LHFPL6, ACVRL1, FKBP8, HSD17B13, ANXA11, AQP7, CPM, FKBP5, C1S, HYAL2, EGR1, GFOD1, GPIHBP1, NENF, SELENOP, ATP5F1D, MGST3, LAPTM4A, NEDD8, CFH, ATP5PF, CXCL14, CD320, HRCT1, DBI, CAVIN3, KRT10, ATP5F1E, GNAI1

Column: thnov11p6461s3.xlsx-Thyroid-gene
Caption: Supplementary File 2  Click here for additional data file
Genes (37): MAT2A, ARRDC3, KLF4, SFPQ, SPP1, FOSL2, THBD, MGP, MT1X, ADAMTS4, CCL2, ARL6IP1, BRD2, EIF5, RBBP6, HNRNPH1, ADAMTS1, SGK1, HSPH1, MCL1, CD24, TRIB1, EGR1, EIF4A3, BIRC3, WSB1, HBEGF, CTSB, SELENOK, NR4A1, CRYAB, CAVIN2, HSPA5, HSPD1, TFF3, GJA1, DLC1

Column: thnov11p6461s3.xlsx-Trachea-gene
Caption: Supplementary File 2  Click here for additional data file
Genes (136): EIF4B, UPP1, ADGRG1, IVNS1ABP, CNN3, MAP1LC3B, WWTR1, DUSP6, LRRFIP1, STC1, TAF1D, HNRNPC, PHLDA1, EIF3E, YES1, SGK1, PLVAP, SOX4, IFI16, ZFP36L2, KTN1, ITGA5, SLC38A2, CDKN1A, TCIM, PFDN2, PMP22, PDLIM1, WNK1, IL6, CNKSR3, PNP, ICAM1, GJA1, PPP1R15A, SOX7, CALCRL, NNMT, ABL2, DDX21, ADAMTS4, KLF4, PLPP3, C2CD4B, EIF4A2, CFH, BAZ1A, THBD, AKAP12, LIFR, BAG3, PPP1CB, PDK4, NFKBIZ, CCNL1, YWHAG, MCL1, KCTD12, AKAP13, MBNL1, SLC25A6, PELI1, SWAP70, SLCO2A1, TNFAIP3, TSC22D3, CLEC2B, SRGN, RND1, SPRY1, GADD45A, TFPI, MAT2A, ATP13A3, MAFF, RNF11, MMP1, INSIG1, ELOC, FABP5, NCOA7, HIPK3, SLC2A3, THBS1, COL15A1, SELE, BIRC3, NEDD9, PCBP1, SERPINE1, CDC42EP3, NDRG1, CYP1B1, SASH1, ARL4A, PLIN2, KLF10, HIF1A, MSMB, IER3, EHD4, ARID5B, TMEM70, CSRP2, MTUS1, TPM4, MYC, SERPINH1, VMP1, NAP1L1, ADAMTS9, UGCG, BHLHE40, S1PR1, TIPARP, NAMPT, GNG12, ARRDC3, IL1R1, ACKR1, TRIB1, WAC, MARCKS, ATF3, SAV1, FKBP5, POSTN, HSPH1, NFE2L2, ELF1, NDUFA12, ATF4, ZFAND5, FOSL2, RDX, PICALM

Column: thnov11p6461s3.xlsx-Uterus-gene
Caption: Supplementary File 2  Click here for additional data file
Genes (113): SFPQ, CREM, NDRG1, ICAM1, ILF2, G3BP1, HSPA5, ATP1A1, CXCL3, TUBA1C, SNRPF, ETS1, CCT2, INSIG1, YWHAQ, TXNRD1, GCLM, RND1, CSF3, MSN, ADAMTS9, SQSTM1, SNRPG, ADAMTS1, STC1, PLPP3, SPAG9, FLT1, RAI14, RCAN1, SLC25A5, PRSS23, AMD1, JAG1, ITGAV, PPA1, THBD, ZFAND5, GSTO1, TUBB6, MAT2A, ATP5F1B, CXCL8, MAP1LC3B, CD93, DDX21, VDAC1, PNP, ANXA1, PHLDA1, HNRNPC, SRGN, ATP5MK, SWAP70, CD200, RAB7A, PRNP, ATF4, NUCLEOLIN, ATP13A3, CLIC4, SELE, CXCL2, TPI1, THBS1, FOSL1, S1PR1, PKIG, ITGA2, HLA-DRB5, HNRNPF, HSPA9, ELK3, ADAMTS4, HNRNPH1, EIF2S2, RTN4, SNRPD1, CFLAR, MT1X, COL4A1, GASK1B, CALCRL, ENO1, PTPRE, CYCS, SEC61G, COL15A1, IL6, SNRPE, PEA15, CCL2, UPP1, YWHAG, RAN, HIF1A, SLIRP, ANXA5, SOD2, SASH1, ATP1B3, PICALM, CD55, TM4SF18, HMOX1, SERPINE1, VMP1, SRSF2, FNIP2, GJA1, PSMA3, APOLD1, ELOC

Column: thnov11p6461s4.xlsx-Cytokine_and_receptors-Genes
Caption: Supplementary File 3  Click here for additional data file
Genes (44): CRLF2, IL7R, IL12RB2, IL27RA, IL3RA, IL10RB, IFNLR1, IL21R, IL13RA1, IFNAR1, IL12RB1, CSF2RB, IFNGR1, CNTFR, CSF3R, IL23R, IL4R, PRLR, IL22RA2, IL9R, EPOR, EBI3, IL2RB, LEPR, IFNGR2, IL13RA2, IL11RA, MPL, IL5RA, IL31RA, GHR, LIFR, IL20RA, IL10RA, CRLF1, IL20RB, IFNAR2, CSF2RA, OSMR, IL6R, CRLF3, IL6ST, IL22RA1, IL2RG

Column: thnov11p6461s4.xlsx-Chemokine_and_receptors-Genes
Caption: Supplementary File 3  Click here for additional data file
Genes (54): CCL11, ACKR2, CXCL5, CXCL11, CMTM7, CCL21, CCL17, CXCL14, CMTM3, CCL14, CCL7, CCL1, CMTM4, CMTM8, PPBP, CMTM1, CCL23, CCL8, CXCL9, CCL26, CXCL17, CXCL1, CCL16, CCL18, CXCL2, CXCL8, CXCL16, ACKR1, PF4V1, CMTM6, CCL20, CMTM5, CCL15, CCL19, CXCL6, CCL2, CXCL10, CCL27, CCL4, CCL28, CCL24, CCL13, ACKR4, ACKR3, CCL22, CCL5, CMTM2, CKLF, PF4, CXCL3, CCL3, CXCL13, CXCL12, CCL25

Column: thnov11p6461s4.xlsx-Integrins-Genes
Caption: Supplementary File 3  Click here for additional data file
Genes (26): ITGB1, ITGA7, ITGA1, ITGA8, ITGA2B, ITGAE, ITGB4, ITGA9, ITGB5, ITGA3, ITGAV, ITGB6, ITGA5, ITGB3, ITGAL, ITGA6, ITGA2, ITGB8, ITGAX, ITGB7, ITGA4, ITGAD, ITGA11, ITGB2, ITGA10, ITGAM

Column: thnov11p6461s4.xlsx-Cell_adhesion_molecules-Genes
Caption: Supplementary File 3  Click here for additional data file
Genes (129): HLA-DPA1, NLGN3, PTPRM, HLA-B, PTPRF, CLDN1, VCAM1, CLDN5, CLDN3, CD8B, PECAM1, CD22, NCAM1, CDH1, CDH15, MPZ, NECTIN2, L1CAM, HLA-E, CTLA4, CLDN10, SELP, GLG1, CNTN1, PTPRC, ICOS, CLDN9, ITGA9, ICAM3, SELL, CD80, CDH3, ITGAL, NRCAM, NEO1, CLDN6, ICAM1, SDC1, CLDN14, SELPLG, ICOSLG, OCLN, CLDN2, JAM3, SDC2, ICAM2, HLA-C, CADM3, CD4, ITGA4, CLDN18, CDH2, ITGB7, HLA-DQA1, CLDN16, ESAM, CD274, HLA-DQB1, NLGN2, CLDN20, MPZL1, CDH4, HLA-G, CDH5, CLDN19, HLA-DMB, PDCD1LG2, CD34, PVR, SDC3, SPN, NEGR1, NLGN1, NCAM2, CD58, ITGB2, CNTNAP1, NECTIN1, NECTIN3, CLDN23, HLA-DRB1, F11R, CD276, HLA-A, CD99, ALCAM, CD2, SELE, HLA-DRA, CLDN4, HLA-DOB, CLDN22, MADCAM1, NRXN3, NFASC, ITGB1, CD226, CLDN7, NRXN2, CLDN15, ITGA6, ITGB8, CLDN8, HLA-DPB1, CD40, ITGAM, CD86, MAG, PDCD1, ITGAV, HLA-F, CD8A, HLA-DRB5, HLA-DMA, NRXN1, CD6, CD28, CD40LG, CNTNAP2, SIGLEC1, CADM1, SDC4, HLA-DOA, JAM2, NLGN4X, ITGA8, CNTN2, CLDN11, HLA-DQA2
